Paper: PMC13761666
Gene lists read by software from the paper's tables and supplementary files (Rummagene). Names were converted to human gene symbols, whatever the organism studied; row order is not kept.

Column: v1.xml-Table_1-Protein
Genes (48): AEBP2, BCL9, BDP1, BRF2, CBX2, CBX7, CCAR2, CEBPZ, DDX55, DKC1, DVL1, ELL2, EPOP, GLIS3, HDAC4, HNRNPH1, LMO1, MAML3, MAPK14, MEPCE, METTL3, NCOA4, NKX2-5, OLA1, PARP1, PCGF2, PDX1, PHC1, PHOX2B, PRDM4, RARA, RBM14, RBM15, RNASEH1, RNF2, SNRNP70, SOX1, SOX3, SOX8, SRSF4, SRSF7, SUPT16H, SUZ12, TEX10, U2AF2, XRN2, ZBTB44, ZHX1

Column: v1.xml-Table_3-Proteins
Genes (34): AEBP2, BRF2, CBX2, CBX7, CCAR2, CEBPZ, ELL2, GLIS3, HNRNPH1, LMO1, MAML3, NCOA4, NKX2-5, PARP1, PCGF2, PDX1, PHC1, PHOX2B, PRDM4, RARA, RBM14, RBM15, RNF2, SNRNP70, SOX3, SOX8, SRSF4, SRSF7, SUPT16H, SUZ12, U2AF2, XRN2, ZBTB44, ZHX1
